Paper: PMC11214293
Gene lists read by software from the paper's tables and supplementary files (Rummagene). Names were converted to human gene symbols, whatever the organism studied; row order is not kept.

Column: mmc1.xlsx-Table_S1-Unnamed_1
Genes (1257): CD14, PTK2B, MMP2, AURKA, GRIN2B, TNF, JAK2, PPARA, PSMA3, TUBB8, MYLK4, RORB, PIK3R1, ADRA1B, CHRNG, VDR, DDR2, IL11RA, LTA4H, NR3C2, F2, GPR17, CDK17, RET, GRIN2C, OPRK1, PDE7A, SLC44A4, EPHA3, PRKCG, ABL1, RCOR3, PTGER3, STK3, MYL7, SLC6A9, XPO1, ANGPT1, KCNMA1, RELA, ABCC8, MYLK, CCR2, GLUL, ITGB1, NOTCH3, SLC9A3, TH, MC3R, MUC16, SCNN1A, TOP2A, IL12B, CALCB, KCNK3, CCR1, PIM2, NTRK1, CYP24A1, HMGCR, TGFB2, ENG, GRIN3A, CD52, KCNH2, ICOS, HDAC10, COMT, HSP90AA1, STK25, DYRK1A, RTN4, RIOK2, PDCD4, CCNE1, SLC22A6, CDK2, PTGS2, CDK6, PSEN2, PDE6C, PIM1, IRAK1, MAS1, GART, RPS6KB2, SERPINE1, GBA1, PSMA5, BIRC2, DLK1, IL6, NOTCH2, SQLE, SOAT1, IMPDH2, PSMB1, ITGA2B, RECQL, RPE65, PARP3, CHRNA4, PDK1, ADH6, IL4R, TNFSF12, AR, P2RY12, EML4, CA13, SIGMAR1, ALOX5, DRD4, PSMD1, DPP9, CYP26A1, BSG, GHSR, NR1H3, PAH, CCDC6, SIK3, GABRA6, PDGFB, RPS6KA2, LY96, PSMB8, AKT1, PSMB2, SRMS, IL1A, PRKG1, ACVR2B, CHRNA7, PLK4, MAP3K11, KLKB1, PSMD12, ABHD6, IL17RA, PLA2G2A, ACVR1, ADRA2C, CCL11, GABRR1, PDE3B, GAK, PRPF4, CD3D, CD37, PGR, DMD, TRHR, TNNT2, CD28, VIM, CYP17A1, AURKC, GABRA3, AURKB, APH1B, ADH4, CYP2A13, ADRA1A, TNK2, PSMB4, CA12, MAPK13, PIK3R2, FCGR1A, CHRNA1, TRPV4, PPAT, OPRL1, PRP4K, STK16, IFNA1, PRKCA, TNFRSF1A, IL20, LTB4R, ATP1A4, ADAM17, STK35, TBXAS1, RPS6KA5, SCTR, MAPK3, NCOR1, KIT, CA3, DAGLA, CXCR4, ITGB7, PDGFRB, CACNA2D2, PSMC5, PTGDR, STK17A, CAMKK2, CEACAM5, SRPK3, P2RY2, CSNK2A1, TNFRSF18, HSD11B2, HSD11B1, XDH, MINK1, EPOR, PSMB7, IFNAR1, TPBG, PDK2, BRD4, HTR3C, GRM3, CFD, PPID, ALDH2, TBXA2R, MAP3K19, OXTR, RIOK1, CCND2, CASP9, CCKBR, MMP8, GFRA1, HDAC11, KEAP1, HTR1D, GABBR2, CD200, BTK, ACE, CDK1, IKBKE, ALDH1A1, CA2, ITGAV, NPY4R, GPER1, PDE11A, GRIN1, PTGDS, EPHB4, MYLK3, FZD7, CALCA, MUC1, MFGE8, PKMYT1, IDO1, IL15, EIF4E, ACHE, SELP, IL1R1, TUBB4A, SLC47A1, ODC1, CCR4, DAPK2, IL2RB, AKR1C1, FZD8, MAP2K2, SHBG, SCN5A, HSP90AB1, GRIA1, ATP4B, MAP4K5, IFNGR1, TACSTD2, ACVRL1, DGAT1, CD79B, IL3RA, STK26, PLA2G10, RXFP1, NAE1, TGFBR1, RARB, PRKACA, GCGR, IMPDH1, MDM2, MS4A1, PPARD, IFNG, CRHR1, C5AR1, CD44, IL13, TLR3, GRIK4, ATP1A1, HBA2, TNKS2, IL9, NPM1, STK11, RHD, GC, TLR7, TNFRSF4, HTR2B, GPNMB, F2R, FYN, SLCO2A1, PARP12, CHRNB1, CYP3A5, BRAF, MC5R, HTR3A, CD3E, IL1B, CA6, MAPK14, GSTP1, IKBKB, F10, CAMK2A, FN1, TYRO3, EGLN2, CD86, SLK, EPHA2, SCN1A, TNNI3K, HPSE, FLT4, TTK, CYP2J2, IFNGR2, CYP3A7, PRKDC, ABHD16A, CLEC4C, PDK3, ESRRG, EPHX2, IL13RA2, MAPK15, TNK1, ADH1C, SCNN1B, DCLK3, TIE1, ULK1, ANGPT2, TXK, FKBP4, CD19, EGLN3, CYP19A1, HSD17B1, IDH2, CSF3R, TLR9, CSF2RB, ACE2, CASR, TUBB6, GLRA1, GABRG3, MADCAM1, CYP11B2, DHFR, AVPR1B, CLDN18, GPD2, ATP1A2, CHRNA2, KCNK10, GABRA4, FKBP1A, FDPS, FLT1, PPARG, CDK4, PSMA2, CXCR1, NPSR1, MMP7, HTR4, MYH6, CACNA1I, NR4A2, MTOR, TOP1MT, MAP4K3, SLC29A1, PTK2, PRKG2, RAB9A, GABRB3, PRKCQ, GRIK1, GABRA2, PTGER2, MMP13, FLT3, NCOA4, PRKACG, DNMT3A, EIF2AK4, BMPR1B, FAP, SRD5A1, CLK1, MYT1, CAMK1D, GSK3A, CDK8, L3MBTL1, SLC5A2, CR1, TP53, STS, MMP9, ALOX15, VEGFB, PNP, GLA, TACR3, LYN, AAK1, SRPK1, SELE, PLA2G5, PSMD7, TUBB2B, ERBB4, GUCY1A1, STK10, CXCR2, CYSLTR2, KCNJ2, UTS2R, CACNA1G, CPS1, ABCB1, EBPL, FKBP1B, TSLP, TNNC1, AGTR2, HBEGF, GABRA5, PPIA, CHRNA6, BRDT, FGFR3, GMNN, CYP11A1, ITGB3, RRM1, CMA1, FCGR3A, TNC, CNR1, ITGAL, CSF1, AKR1B1, FAAH, C5, P4HTM, SCN7A, NFKB1, TRPV3, GABBR1, CHRNB3, EPCAM, CHRM1, UGCG, TFR2, PRKCZ, ULK3, MERTK, BCR, GGCX, TACR1, CD74, CALCR, CHRM3, ADRB2, KMT2A, TYR, AKT3, OPRD1, CACNA1D, DDB1, PTAFR, LHCGR, GHR, HDAC6, HIPK4, ADRA1D, MAP3K3, PPP3CA, HTR2C, TNFRSF10A, PRKD1, HTR1A, PARP2, SLC18A2, CYP2C19, CA9, DMPK, SCNN1G, TBK1, MTTP, THPO, IKZF1, SLC5A1, PDK4, EDNRB, TXNRD1, PIP4K2B, BMP10, ICOSLG, CELA1, IL18, FNTA, SCN2A, ADH1A, ADRA2A, DIO1, PLAT, CHEK1, KCNQ1, IL6ST, IL17A, LTBR, EDNRA, IL5, ATP1B3, SV2A, LTA, TNFSF13, CCR5, ITGB2, SLC22A12, PDE6A, CHRM4, SCN10A, TNNI3, PAK3, GRIN3B, RPS6KA1, FZD2, CISD1, CSF2, PDCD1, TK1, CCND1, GABRE, ADORA2B, NPC1, NR1H4, SCN8A, SPP1, TEC, BLM, NCOR2, RPS6KA3, CCN2, KIR2DL3, ULK2, ALK, PIP5K1A, MYH7, CD4, GPBAR1, GRIN2A, F8, ROS1, FRK, ATIC, PSMB9, S1PR5, ATR, CSNK1D, BCL2L1, MAPK12, MAP3K4, CD5, JAK3, TAAR1, CCL2, CACNA1C, NCSTN, CDK5, HBA1, TGFB3, DPYD, GPR35, PSMC2, NOD2, CA11, INSR, ADRB1, GRK4, THRB, RBX1, SLC22A8, ITK, CACNA1A, SF3B3, CHRNA5, MYL4, DRD1, SCN11A, ADH7, PSMB3, FSHR, BHMT, KCNN4, AKT2, DKK1, GRIK5, IL22, SELL, CSF2RA, GABRP, NGF, EGFL7, PRKCD, SYK, DHCR24, TUBB4B, MAP3K20, HTR1B, PTK6, FNTB, RXRA, LMNA, MAP3K2, DDR1, FGFR4, IDH1, CD27, AOC3, AVPR1A, DRD5, PRKACB, SNCA, ADORA2A, LOXL4, GLP1R, AKR1B10, PDE4A, KCNK9, PTHLH, CHRM2, TESK1, CD40LG, RXFP2, PSMD8, AKR1C3, COL4A4, GPA33, WEE1, CD38, PAK4, CSNK1E, CXCL8, CD248, CYSLTR1, CSK, CACNA1F, BCL2, CUL4A, CNR2, FXYD2, CA4, TUBA1A, PDGFRA, CHRNA10, ABCC1, ITGB5, AXL, IGF2, DNMT1, ESR2, SLAMF7, GABRG2, PLA2G7, ATP1A3, IL10RB, CYP2D6, NRP1, EBP, GLP2R, SERPINC1, SLC22A11, MYL3, NFE2L2, WEE2, PIK3CD, MAG, MAP3K5, CAMK2D, HMGB1, CHRNE, APOB, TUBA3C, TUBB1, GUCY1A2, CCNT1, AOC1, MELK, SIK1, PRKCE, BMX, IRAK3, MAP4K2, IFNAR2, CASP8, AGTR1, FDFT1, IL5RA, TNKS, TUBB2A, TACR2, ADRM1, CSNK1A1, PIM3, GSK3B, ARAF, LCK, MTNR1A, PSMD6, IMPA1, MALT1, LRRK2, GPR39, CACNA2D1, LINGO1, EPHA8, FER, HTR1F, FOLR2, SIK2, ROCK2, KLK3, SRD5A2, CETP, DAPK1, HRH4, CA5B, EPHA4, AVPR2, TMEM97, HPD, YES1, PRKAA1, BRD2, FGFR1, CACNA1H, DAPK3, FGF1, HIPK3, NR1I2, ALOX5AP, CHRNA9, KCNK18, HCN4, FES, MAP2K1, CYP2C9, TPH2, PDE6G, KCNQ5, MARK3, TNFRSF8, BRD3, CYP51A1, HRH3, HIF1A, PIK3R3, DHODH, THRA, MAP4K4, LOXL2, RARG, MYLK2, PTPRC, PKN2, SHH, GRIK2, TSSK1B, INSRR, CPT2, MAP3K7, TNFSF14, PKN1, PSMA6, PSMC1, GUCY2C, CHRND, TRPV1, MPO, TGFB1, MAPKAPK5, PLK1, HAMP, ITGA5, PSMD4, H1-0, DPEP1, HRH1, BLK, PMP22, CPT1B, DHCR7, LIPF, ITGAM, HRH2, IRAK4, PSENEN, CYP2A6, TDP1, RYR3, HDAC5, SMN2, MAP2K5, HSD3B2, UBA3, MSLN, RARA, EPHA6, VKORC1, PRKCH, PIK3CG, ABAT, NOTCH1, CD40, CA7, MAPK9, LEPR, FZD1, PRKCB, KCNK2, ERBB3, PSMC4, P2RX3, NECTIN4, TOP1, PSMA8, CCKAR, PRKD3, CTLA4, STK33, TUBA1B, HTR7, CD276, TUBA3E, MPL, CLK2, EGLN1, ABCC9, PDE6H, MAP3K12, IKZF3, GRK1, MC1R, TUBB3, RXRG, IARS1, RRM2B, JAK1, APP, SLC6A4, PSMC6, CD70, GDF2, KIF5B, KCNJ8, HSPA8, CDK7, PDE6D, ITGA2, TSHR, MAPT, CLCN2, GRM5, ALOX12, NPR1, PSMB10, ATP1B2, PSCA, HDAC4, EPHB6, CCND3, PSEN1, LTB, IGF1, MAPK1, GABRG1, AFP, KCNJ11, CDC7, MC2R, HTR3D, CTSK, MUC5AC, PTGDR2, NFKB2, FGFR2, PDE5A, CBR1, STEAP1, PDPK1, PCSK9, BDKRB2, NQO2, PDE6B, FGB, ADORA3, DPP4, PRKCI, PSMD3, GSR, PLG, CHRNB4, SULT1A1, PSMB5, TNNC2, BCL2L2-PABPN1, ITGB6, MC4R, S1PR1, RORC, GRIN2D, SRPK2, KIR2DL1, TNNT3, SSTR5, TNFRSF9, CD3G, PDE4C, MME, MAP3K13, MAOB, SI, CD33, LIMK2, PTGER4, TOP2B, AMY2A, HIPK2, NAMPT, ABHD12, S1PR4, MGAM2, CD274, MLNR, EGFR, PARP1, OPRM1, INHBA, TRPA1, PSMB6, LTK, HBB, PHKG1, EPHA1, BCL2L2, CHEK2, SERPINA6, MAPK10, CHRNA3, ADRA2B, MAOA, CD22, RIPK2, HLA-DRB1, NUAK2, GHRHR, PDE10A, GFER, ICAM1, MAPK8, MAP3K10, HDAC8, CTSV, CACNA1B, MAP4K1, CYP11B1, SLC6A3, PSMB11, ADORA1, PTGS1, P2RX7, NR3C1, FGF2, PIK3R5, DLL4, MST1R, PDE8A, BCHE, SSTR4, CHRM5, CDK9, DRD2, ICAM3, CA5A, CLK4, HIPK1, DRD3, SCN3A, TUBA4A, CXCL10, CALM1, F12, CAMK2G, GRIA4, CYP1A1, PTGFR, PHKG2, BDKRB1, CA1, FGF23, DCLK1, IL2RA, CSF1R, MMP12, GAA, PDE4B, KIF11, EPHB2, TNFSF11, NPC1L1, CDK16, HSD17B10, KCNQ4, TNFRSF12A, CYP1A2, ATP4A, ADH5, DYRK1B, FCER2, ITGA4, MMP1, PRKAA2, NQO1, S1PR2, SLC10A2, SCN4A, SSTR1, IL23A, RYR1, CHRNB2, HCK, PSMC3, AOX1, REN, CA14, IL4, GABRQ, NTSR1, SLC6A1, FZD5, HTR3B, NUAK1, CD80, ROCK1, MSTN, MCL1, SSTR3, TAOK3, KCNQ2, NTRK3, EPHB3, TYRP1, FOLH1, NISCH, GRK7, PIK3CB, BCL2L10, EPAS1, KDR, GRIA2, CACNA1S, HTR6, CD2, ABCA1, ERBB2, PNLIP, TLR4, CRIPTO, TUBB, TYMP, FOLR1, SSTR2, PKM, PDE4D, EEF2, CRBN, HNF4A, TUBA1C, MYH7B, PTH1R, UMPS, PPIB, TEK, BCL2A1, PSMA4, PDE8B, SOD1, VWF, PAK2, MTNR1B, SRD5A3, LOXL3, STK24, GRIA3, PSMA7, PTGER1, DDC, MARK2, CCR9, GUCY1B1, ALDH5A1, TNFRSF10B, NCAM1, SDC1, MAP3K9, TSG101, CYP21A2, SLC19A1, TPH1, RXRB, ANGPTL3, EPHB1, TPO, IL6R, ESRRA, SLC5A4, GABRB2, KCNQ3, SLC12A3, ABL2, SOST, FKBP5, HGF, PTGIR, ADRB3, HDAC9, GNRHR, VEGFA, SLC12A1, SIRT5, TNFSF4, RAF1, HCAR2, TNIK, HTR2A, RIOK3, MYL2, GABRB1, SLC6A2, BMPR2, PDCD1LG2, GRM2, PDE7B, HCRTR2, ATP1B1, PMEL, MET, TNNI2, HTT, ADH1B, SRC, ESRRB, CYP3A43, F9, SLC46A1, ELN, SCN9A, BACE1, PGF, MMP3, RPS6KA4, IL10, CHKA, BIRC3, PDE3A, HCRTR1, ADA, RPS6KB1, HDAC1, HTR3E, MAPKAPK2, GRIK3, BMP2K, NR1I3, DAGLB, MAPK11, IGF1R, TRPM8, PSMD11, PSMD13, CALCRL, TYMS, GABRA1, HDAC3, VEGFC, CFTR, CDH3, HDAC7, NTRK2, PSMD2, TFRC, SMO, STK4, FGR, MCAM, TSPO, TYK2, NPY5R, FFAR1, HTR5A, IL13RA1, BHMT2, RRM2, HDAC2, PSMA1, MAP3K1, RAMP1, S1PR3, EPHA5, PRCP, KIR2DL2, TNFSF13B, IFNLR1, TERT, GABRD, ANO1, TTR, PIK3CA, CASP1, PSMD14, MGAM, ESR1, APH1A, NR1H2, CD6, CYP3A4

Column: mmc1.xlsx-Table_S1-Unnamed_2
Genes (1249): CHRM5, TRPV3, ACE, IKZF3, ADRA1D, ADRA2A, GPA33, CHRNA7, CYP26A1, PRKCQ, CHRNE, CYP2A6, BMPR1B, NQO1, INSRR, CYSLTR2, ERBB4, IL23A, MAPK15, HSD17B10, ITGAV, KCNK10, SQLE, IL1B, MUC16, PRKCG, CCR5, TNFRSF12A, PPIB, HMGCR, SDC1, MAPK10, IKBKE, PSMD11, TUBB3, CD3D, CD19, TOP2B, DAGLA, MSLN, MAP3K12, PAK3, P4HTM, PTGIR, CDH3, CA5B, NCAM1, CHRM4, SLC44A4, RYR3, PDCD1LG2, FGFR4, EPOR, GHR, PLA2G2A, STK11, PRKAA2, PRKCI, MYH7, ESRRG, SLC6A9, ESR2, PTGER3, STK4, PHKG1, AVPR2, PDGFB, CYP1A1, ADH7, VEGFC, CD40, GRIA3, SLC12A3, KCNK2, PRKCH, AKR1C1, AKT3, GSK3A, PRKACG, TRPM8, GABRR1, GPNMB, CACNA1F, BDKRB1, TNFRSF1A, MMP8, CD80, TYRO3, TSG101, GABRB1, CD52, GFRA1, CRHR1, SSTR5, NPY4R, IRAK3, PSMD12, PLA2G10, RAF1, YES1, IDH2, AAK1, CHRNA6, CD4, BCR, LIMK2, AKR1B1, LIPF, FES, IARS1, NTRK3, PAH, PSENEN, TGFB1, PDK2, ACVR2B, PSMB11, NCOR1, STK35, PDE6B, TACR1, IL4R, PNP, PSMB10, F2R, NTRK2, AOC3, STK26, DHODH, ITK, IL4, FCER2, SERPINC1, TBXAS1, MAPK8, TUBA3C, ITGA4, MYL2, HIPK1, RORC, HSPA8, ITGB5, PLA2G5, SIGMAR1, BCL2A1, PDK4, CDK4, HTR7, SLC5A4, MYL3, CSF1, IFNA1, CSNK1E, CYP19A1, CACNA1A, VKORC1, STK33, CHRNB4, CALCB, MAOB, BMX, DDR2, CCNE1, HPSE, PMP22, BRD4, GHRHR, TUBA3E, RXFP1, TUBA1B, TUBA1C, CD22, PKM, AR, SCN10A, ADA, PSEN1, GRM3, TYMP, PSMC4, MERTK, MPL, IMPA1, ADORA1, RXFP2, BRAF, DNMT1, PTH1R, CHRNA2, TNNT2, CACNA2D1, CLDN18, SOD1, GPR17, CA12, PAK4, PSCA, AGTR2, ODC1, CLEC4C, FGF2, ITGA2B, GBA1, GRIN1, FER, HMGB1, HBA1, ICAM3, MAP2K2, DAGLB, HRH4, INSR, TTK, HTR3A, SULT1A1, MYH7B, GABRE, NPSR1, CYSLTR1, PRKCA, SV2A, PSMD4, CASR, RXRG, XPO1, KCNQ4, BTK, GLA, TUBB, LY96, TUBB4B, STS, NOTCH2, SRPK1, FOLR1, CA6, IL5, SMN2, TNKS, SCN8A, CACNA1B, ENG, PSMB2, UTS2R, BMPR2, DYRK1B, EGLN2, ABCC1, HPD, NR3C2, BHMT, ACHE, MELK, PRKCZ, TXNRD1, OXTR, CHRNB2, LTBR, PRP4K, ANGPT1, HAMP, THRB, TNFSF13, SLC18A2, CA13, KCNMA1, PDK1, FRK, LTK, CAMK2A, CDK9, RHD, GUCY1A2, DLK1, GHSR, RIPK2, MC1R, SHBG, SSTR2, CCR9, HRH1, HTT, CISD1, PSMD8, CNR2, AFP, RRM2, GRK7, PLK4, PDE6G, HIPK2, IL18, MC5R, FZD7, CSF2RB, FSHR, JAK2, DYRK1A, CASP1, CLK4, CXCR4, HGF, GGCX, RORB, GRIN2A, CD6, ATR, HIPK3, ATP1B1, KEAP1, PPARD, ERBB3, BIRC3, ACVR1, SIK3, MYH6, RCOR3, SHH, CDK2, COL4A4, SIRT5, BCL2L2, DHCR7, AGTR1, FOLR2, NR4A2, MMP1, TLR4, PTGDS, CXCR1, RBX1, PPARG, SLCO2A1, PLK1, ERBB2, ALOX15, ULK1, PSEN2, TESK1, UGCG, IL13, TOP1MT, ADRA2C, BMP2K, KIR2DL3, STEAP1, KIF11, TLR3, RAMP1, EPCAM, GRIK3, BSG, SOAT1, PRKCB, F2, KCNN4, TTR, ITGA5, LTB4R, NPM1, EBP, ARAF, KCNQ2, GSTP1, HTR5A, RTN4, DDR1, CYP3A5, THRA, MS4A1, HTR1F, IFNLR1, RET, PIK3R3, LHCGR, VDR, RARB, TSSK1B, GDF2, PDCD4, CYP1A2, C5, APOB, EPHX2, CDK16, IL12B, SEM1, DNMT3A, BCL2, GABRA1, DRD1, NCOR2, IFNGR1, MME, TNNI3K, SLC22A11, GAA, GABRA3, BCHE, TNFRSF10A, CDC7, NUAK1, ICOSLG, HLA-DRB1, SRC, SLC47A1, MAPK9, ANGPT2, PSMB8, CSF2RA, RPS6KA1, CYP11B1, PDGFRB, CYP51A1, IL10, PSMC5, GRM2, TRPV4, LTB, PSMB9, KCNH2, TNNI2, MAP3K10, CXCR2, PTGER2, NR1H2, IL6ST, CD28, REN, MAP3K5, NOTCH1, CCL2, HRH2, SMO, IMPDH1, CPT2, CTSK, GUCY1A1, ADAM17, PNLIP, FNTB, CHRNA9, IL10RB, PSMB1, DAPK2, CYP3A43, CA3, KCNQ1, EGLN1, PDE8A, AURKA, PTHLH, IKZF1, CD248, MINK1, H1-0, MDM2, KDR, SCNN1G, CTSV, P2RX7, ADRB1, MYL7, MSTN, JAK3, TFR2, MCAM, GC, TBK1, GCGR, MCL1, FZD2, FZD8, ADORA2B, HRH3, ROCK1, CCND2, TUBB1, PSMA6, CSK, CD40LG, KLK3, MAPK11, PIP5K1A, CA1, ICAM1, FKBP4, PRKACB, IDO1, THPO, PKMYT1, ADH1C, ACVRL1, CD274, PSMD6, NFKB1, RARG, GRIA1, LOXL3, MAP3K2, DAPK1, SLC29A1, PIK3R1, TRPV1, TYR, CDK17, PMEL, ATP1A4, COMT, CYP2D6, SRD5A3, TOP1, SLC22A6, TNIK, DHCR24, FFAR1, NCSTN, TRHR, PDE5A, ATP1A3, TYMS, FGFR1, MAP3K7, PARP2, BCL2L1, ITGB2, MMP9, IKBKB, KLKB1, PDE10A, HTR1D, CTLA4, PIK3CG, MAP4K4, SRD5A1, PSMA7, SIK2, TGFB2, MYT1, UBA3, HCK, PLAT, ATP4B, BCL2L2-PABPN1, NRP1, OPRM1, ADRB3, PSMD14, ITGB7, EGFL7, VIM, GRIN2C, GABBR2, EPHA3, CNR1, PTGS1, TIE1, GPR35, PSMD3, EPHA4, MTOR, PTK2B, IL1A, SERPINA6, PTK2, MAPKAPK5, WEE1, PTGS2, ABL1, ULK3, HSP90AB1, SCN2A, MYLK2, MAPK13, RECQL, SLC22A8, IL11RA, GRIK2, TK1, TNNI3, CCR1, PRKD1, PDE7B, IMPDH2, DLL4, TYRP1, AVPR1B, CCKBR, RPS6KB1, RELA, MMP2, PDK3, CDK1, PDE4D, BHMT2, SNCA, EGFR, VWF, RPS6KA4, NFKB2, HBEGF, PDE4B, CD70, FGFR3, CACNA1I, PSMB6, PAK2, P2RX3, PIK3CB, STK25, CD33, HDAC8, CAMKK2, AOC1, PRKD3, EPHA2, GRIK5, MYLK, CASP9, SRPK2, PRKACA, MMP13, PSMB4, NFE2L2, SLC6A4, SYK, CCL11, EML4, KCNQ3, HTR4, TUBB2B, GABRG1, HSD3B2, CYP17A1, DRD2, TFRC, RPS6KA2, HSD11B2, ALOX5AP, HTR1A, PTPRC, KIF5B, MAP3K3, CYP24A1, ULK2, ABHD16A, PLA2G7, KCNQ5, PTK6, TNFRSF9, DKK1, MAP4K2, KCNK3, TNFRSF8, TACSTD2, FAAH, LINGO1, CACNA1H, EEF2, CHRNA3, MAPK3, CD79B, GPER1, TUBB6, MMP7, DPYD, SLC6A1, CRIPTO, FKBP5, HTR3C, CYP2A13, FGF1, RXRB, ROS1, MTNR1A, GABRG3, GRIA2, CA2, NAMPT, ATP1A1, GRIA4, C5AR1, HSD11B1, CCNT1, FLT1, MADCAM1, ABCA1, CHEK1, OPRL1, CSNK1A1, CA4, SOST, HCN4, CACNA1G, GNRHR, ATP1B2, SRPK3, PDE6C, CETP, MARK2, APH1B, RAB9A, CHRNA5, P2RY12, GLP1R, MAPKAPK2, CPT1B, MYLK4, CA9, SIK1, GART, HDAC9, CCKAR, DPP9, HTR2A, BLK, SCN3A, ITGAL, NUAK2, ALOX12, CSF2, IL9, PHKG2, PDE4A, DMPK, KMT2A, PRPF4, TNFSF14, MYLK3, MAG, STK17A, S1PR5, TNFSF13B, AVPR1A, GSK3B, GRIN3B, MMP12, PARP1, DCLK3, TNFRSF10B, ITGB6, DAPK3, APP, FZD5, PIK3R2, CACNA1D, GUCY1B1, ADH6, ANGPTL3, NR3C1, PSMA5, AKR1B10, TLR9, TSPO, SCNN1B, NR1I3, NOD2, PSMD7, PSMC1, DIO1, BACE1, S1PR4, FZD1, ROCK2, CD14, CCND3, BLM, CYP2J2, IL20, EDNRA, HCRTR1, CPS1, MMP3, KCNJ2, PTGDR2, PDE8B, HTR3E, LEPR, MST1R, KIT, MAOA, LCK, WEE2, PIK3CD, PSMA1, NPY5R, HDAC4, MAP2K1, RARA, EPHA1, RXRA, CA7, ESR1, MAPK1, CD74, MALT1, PGR, IFNG, GRK4, KCNJ11, CELA1, LMNA, KIR2DL1, TNK1, LTA, CHEK2, GABRB2, TGFB3, EPHB3, PPAT, SSTR1, PGF, TPO, CCN2, FOLH1, RPS6KA3, FDPS, MGAM, HBA2, TH, ABHD6, SLC46A1, RIOK3, ALOX5, GRIK4, S1PR2, PDE6H, CYP2C19, PTGFR, SELL, HTR3B, IFNAR1, SRMS, PLG, OPRD1, PDPK1, FNTA, PSMA8, INHBA, SLC19A1, IL6, GRIK1, RRM1, BIRC2, LTA4H, CBR1, GLUL, GABBR1, MAP4K5, GAK, STK10, DDB1, CASP8, EGLN3, CD3E, DDC, SLC10A2, MYL4, SLC6A2, GMNN, FCGR3A, CHKA, MAS1, EPHB6, CD38, GRM5, UMPS, CHRNA10, NPR1, XDH, CALCA, TLR7, CDK8, TDP1, HIF1A, PDE6A, IDH1, EIF4E, TSLP, FGF23, EPHB4, MAP3K4, TUBB8, GLRA1, ADRA1A, PSMB5, CYP3A7, PSMA2, HDAC6, CHRNA1, FKBP1B, AXL, RIOK2, PTAFR, TGFBR1, TAAR1, PSMC2, MLNR, ADH4, F12, PSMD1, ABCC8, HIPK4, RYR1, CCDC6, MAPT, FYN, SCN11A, CA11, TOP2A, ICOS, SI, TMEM97, CYP3A4, EPHA6, CYP2C9, IL17A, IL2RA, CAMK1D, FLT3, TEC, F9, CSNK2A1, RPE65, SCN7A, PKN2, TUBB2A, GUCY2C, TUBA1A, TP53, ITGB3, MC3R, ADORA3, MUC5AC, TPH2, CAMK2D, ADRA1B, GABRA2, ADRM1, FDFT1, SLC5A2, TNNC1, CCR4, STK3, TNFSF11, PARP3, CHRM3, IL6R, SERPINE1, GRK1, CD27, SSTR4, S1PR3, ESRRA, CDK7, RIOK1, CSF1R, GABRD, APH1A, PTGDR, HDAC2, ATIC, MAP4K3, LOXL2, PRKG1, CD5, IGF1, MAP3K13, PSMA3, HTR3D, HCRTR2, SCN4A, ADORA2A, RRM2B, PDE3B, DMD, CLK1, FN1, SLC5A1, HDAC3, STK16, CDK6, ESRRB, GSR, ITGAM, ABCC9, HTR2C, FGR, IGF1R, DRD4, TPBG, BDKRB2, CACNA1S, SLAMF7, CR1, ACE2, HBB, CCND1, RPS6KA5, CFD, CA14, ALDH5A1, PIM2, ITGB1, MPO, OPRK1, ANO1, CMA1, GABRA6, FKBP1A, BRDT, PSMC3, GRIN2D, AKR1C3, PDCD1, DPP4, ITGA2, BCL2L10, AMY2A, FGB, PTGER4, ABAT, SELP, L3MBTL1, SCN1A, EPHB2, FAP, PRKCE, GPR39, IL13RA2, MARK3, CXCL8, CLCN2, ADH1A, GLP2R, GPBAR1, IL2RB, HSD17B1, CLK2, TNFRSF18, CHRNB1, HTR6, TACR3, CD37, LYN, VEGFB, MAP2K5, HCAR2, DRD5, BMP10, HNF4A, NR1H3, NAE1, CRBN, ALDH2, PDE6D, NGF, MAP3K1, PRKG2, NTSR1, CSNK1D, GABRG2, CD2, ADH1B, TNFSF4, LOXL4, ALDH1A1, RPS6KB2, CHRNA4, ALK, ATP4A, KCNK9, TRPA1, CD3G, AKT2, SCNN1A, IL1R1, IFNGR2, SLK, TBXA2R, HDAC7, ADH5, FXYD2, PSMD13, MGAM2, KCNJ8, TNFRSF4, SLC12A1, GRIN3A, P2RY2, GFER, ABL2, MAPK12, IL22, PSMD2, CCR2, HDAC11, BRD3, TUBA4A, EPAS1, PSMA4, TNK2, PPP3CA, TAOK3, IGF2, PDE11A, BRD2, NTRK1, PDE4C, PRKCD, PIM1, TNF, ABCB1, HDAC1, CHRM1, ELN, PKN1, CD276, SCN9A, TYK2, SLC22A12, PSMB7, DPEP1, CYP11A1, STK24, CHRNG, CA5A, SLC6A3, DGAT1, CD44, CDK5, MTTP, NQO2, MFGE8, TNC, CUL4A, CHRNB3, PRCP, NR1H4, GABRP, MC4R, AKT1, CHRND, MC2R, IL3RA, CEACAM5, CXCL10, CACNA2D2, IL15, CHRM2, CALCR, FLT4, EIF2AK4, NISCH, PIM3, CACNA1C, SELE, TPH1, F10, MAP3K11, CALM1, TSHR, NECTIN4, SF3B3, NCOA4, MTNR1B, MAP3K19, PTGER1, IL13RA1, PIK3R5, NOTCH3, GABRA4, ABHD12, AURKB, PDE7A, EBPL, PIK3CA, TNNT3, PRKDC, CD86, DCLK1, PPIA, IL17RA, DHFR, SCTR, IL5RA, TERT, EPHA8, GPD2, MAPK14, TXK, HSP90AA1, VEGFA, JAK1, NPC1, HTR1B, NPC1L1, TNNC2, LRRK2, EDNRB, HDAC5, SPP1, ATP1B3, ATP1A2, MAP3K9, DRD3, MET, GABRA5, CSF3R, SLC9A3, MAP3K20, MUC1, IFNAR2, PPARA, GABRB3, F8, ADRB2, KCNK18, CAMK2G, PARP12, S1PR1, IRAK4, AURKC, EPHB1, PSMC6, PDE3A, PCSK9, TNFSF12, TEK, CYP11B2, PDGFRA, TACR2, FCGR1A, CD200, MAP4K1, PPID, IRAK1, NR1I2, PRKAA1, FGFR2, HDAC10, AOX1, HTR2B, SCN5A, TUBB4A, CFTR, CALCRL, TNKS2, EPHA5

Column: mmc2.xlsx-Table_S2-Instrucment_variables_for_the_druggable_actional_proteins; mmc2.xlsx-Table_S2-Unnamed_1
Genes (1019): PSMB3, AMY2A, GPER1, SNCA, HDAC1, AURKA, DLK1, PRKAA1, CD40, S1PR5, PRKACB, GABRE, GFER, HDAC11, TNNC2, AVPR1A, TGFBR1, S1PR2, IL1B, CCR1, RPS6KA1, PTK2, KCNK3, CBR1, GUCY1A2, PRKCH, KIT, ITGB7, LIMK2, P2RX7, CD33, LTB4R, RORC, SRD5A3, ESRRG, IKBKE, IMPA1, TYMP, HLA-DRB1, CDK2, MAP3K3, IL4R, DRD4, AKR1C1, ALOX5AP, TUBB1, SLC6A3, CYP3A5, TNFSF13, ANO1, CLCN2, ADRB1, MUC16, KCNN4, IFNLR1, MAP2K1, GRK4, SELP, NCOR1, TLR7, MAPT, EPCAM, EPOR, TYRO3, IMPDH1, AGTR2, MAPK12, LTBR, AURKC, SSTR1, GABRP, RECQL, GGCX, ITGAM, TACR2, PTGS1, TNK1, HPD, FLT3, F12, NPSR1, ATP1B3, EDNRA, MAP3K5, TNFSF4, CDK16, ERBB4, PTGIR, PAK4, CISD1, MC1R, RXFP2, MS4A1, PRKAA2, MINK1, CACNA1A, GBA1, CHEK1, MCAM, TRPV4, TNFSF13B, FER, AAK1, MAPK15, PDE10A, TNFRSF10B, ALOX5, MDM2, VEGFC, TGFB1, PDK4, ATP1A4, SOAT1, MMP12, EGFR, VDR, MAPK10, TUBA1B, CSNK2A1, TBXAS1, ADH5, DHCR7, BSG, IARS1, INSR, ULK3, CSNK1E, MSLN, FCGR1A, LTA4H, AKR1C3, MAPK13, APH1B, SCN8A, PDK2, GPD2, P2RY2, NCOR2, S1PR3, MAPKAPK5, MTNR1B, TNNT3, HTR6, NQO2, BCL2L1, FCER2, ADORA1, GABRR1, MAOB, PDE6D, HTR2B, TSLP, NISCH, BCL2L2, CD52, GLP2R, PSMC2, ADRA1B, EPHA4, ITGA2B, ITGAV, PKMYT1, STK11, RRM2B, HSP90AA1, IKZF3, TNFRSF18, GRK1, PSEN2, KIR2DL3, FZD7, CA5A, HRH4, EPHB6, SSTR5, SYK, CUL4A, CAMK2G, MAP3K12, FZD8, MAPK3, TAOK3, CHRNA5, NTSR1, TESK1, MARK3, TMEM97, PAH, ADORA2B, SF3B3, H1-0, PSMB8, KEAP1, CD37, NAMPT, MALT1, SCN1A, PSMC3, IFNAR1, MC4R, CACNA1H, EGLN3, CTSV, GRK7, SLC44A4, MAP3K19, RPS6KB1, SRD5A2, CMA1, KCNJ11, MAP2K2, F2, HTR7, LOXL4, FAAH, GSR, NOTCH2, SCNN1G, GSTP1, BMPR1B, PDE3A, PIK3R3, PTGDR2, RAB9A, TOP2B, PARP2, ABCB1, CA13, TYK2, DPP9, AKT2, NQO1, SCN2A, CHRNA7, EBP, ATP1A3, ADAM17, PSMC6, RHD, NGF, CHRNB2, PDE3B, MAP3K13, TLR4, GRIA1, CDC7, DRD1, GRIN2B, MAP4K3, IL13RA1, RPS6KA3, NPC1L1, CSF3R, VIM, PSMA2, PIM3, EBPL, CCND1, CD5, PDE6G, SLC6A9, GCGR, GABRA5, MYLK2, NFKB1, INHBA, SLC22A11, CCDC6, CDK7, IFNAR2, YES1, CRIPTO, CACNA1C, PDE6A, PTGER3, TRPV3, DGAT1, GPNMB, GAA, PLG, MAP3K7, RRM1, ICOSLG, FKBP1A, ACVRL1, GRM3, CD6, NUAK2, FZD1, PPARD, AR, DHODH, UBA3, GABRB2, GRIA2, RXFP1, IL2RB, PTGER4, HMGCR, GABBR1, TNNI3, CTLA4, KLKB1, PDGFRB, TPO, HTR3C, MAP3K4, UTS2R, RYR3, CACNA2D1, EPHA2, GSK3B, GC, TUBB8, P2RX3, HSD11B2, BRD3, ADH4, CA11, PRKD3, LYN, PRCP, TRPV1, TGFB2, DYRK1B, TNFRSF4, ITGB5, MTTP, GABRA3, GABRA6, SIRT5, PRPF4, MAP3K10, CCNT1, CYP1A1, TYMS, SLC12A3, GRIA4, GLP1R, CCR5, STK26, SCNN1A, PSCA, CASP1, RIOK2, PLA2G5, STEAP1, CD3E, ATP1B2, EPAS1, TOP1MT, HTR5A, MAPK8, IL18, RAMP1, CAMK1D, MCL1, FDFT1, CD200, IDH1, ALDH5A1, BHMT, TSG101, DDR2, DRD5, ALDH1A1, ICAM3, FCGR3A, HTR1D, ATP4B, MMP1, AOX1, CHRND, PSMD4, SIGMAR1, FRK, FLT4, ATP1A2, CYSLTR2, FZD2, ITGAL, FDPS, SCN5A, ADORA2A, GHR, GLA, APOB, KCNJ2, PSMB11, PIP5K1A, ACE, IKBKB, PSMD13, PLAT, CA2, SLC22A12, UGCG, IFNGR2, PIK3CB, GNRHR, PSMD1, SCTR, PIK3R5, BHMT2, BCHE, TUBB2A, SSTR3, TFR2, BLM, CCND2, MAPK11, CTSK, SQLE, ITGB1, MGAM2, IL1R1, PSMB2, PDK1, PLK1, FFAR1, GRIK1, ULK1, CPS1, NR3C1, PRKCB, FGFR4, CD22, IL4, ATIC, PRKG2, ABL1, CD14, HDAC5, CCR2, CACNA1I, ESRRB, CA3, CSF2RB, TUBA1C, PARP1, PRKCG, GUCY2C, CALM1, PDE5A, PSMD11, EPHA3, PTAFR, GRM2, VEGFB, STK10, STK25, PRKCA, FSHR, PRKCE, CSF2RA, HMGB1, PGF, SSTR4, NR1H3, NCSTN, HTR3A, DAPK1, HCAR2, GRIK3, ABHD12, MGAM, HPSE, BCL2, STS, JAK3, APP, GFRA1, CDK9, GLUL, IL9, ATR, PSMB9, RIOK3, RIOK1, LTK, IRAK3, ODC1, ITGA4, VKORC1, CHRNB3, CXCR4, SRPK2, ANGPT1, CYP3A7, ERBB2, HSD17B10, HDAC7, ABHD16A, TNKS, RIPK2, CA1, MERTK, SRD5A1, EML4, SRMS, OPRK1, MAP4K4, SELE, ATP1A1, KCNQ3, FXYD2, SLC5A2, DNMT3A, TBK1, CHRM2, PDE6C, CACNA1S, IL13RA2, MC2R, PARP12, C5, CA6, CSK, PRKCD, HDAC4, BLK, JAK2, LEPR, TNC, CAMK2D, GABRA4, CSF1R, CETP, IGF2, NTRK3, TNK2, RCOR3, LMNA, LINGO1, CLDN18, ESR2, PSMB5, P4HTM, PRKCI, PDE8B, F10, CHRNA10, PDCD1LG2, TNFSF12, RYR1, IL6R, AGTR1, FGFR3, ESR1, CHRNB4, GRIA3, PDGFB, CLEC4C, IDH2, GLRA1, TEC, RPS6KA4, TYRP1, JAK1, NTRK1, CCNE1, TRPM8, PDE7A, KCNQ4, CSF1, SDC1, CNR1, TXK, TP53, ADA, CR1, EPHA1, HTR2C, IL23A, FYN, TH, ABL2, HRH1, CASP8, PTH1R, ABHD6, MAOA, ADRA2A, HIPK4, MET, MMP7, VEGFA, HTR2A, LRRK2, XDH, FGF2, ITGA5, REN, CA5B, MAPK1, TACR1, CCL11, EIF2AK4, GRIN3B, GAK, EPHX2, CCKAR, LHCGR, CACNA2D2, HDAC3, EGLN1, PNP, DIO1, TXNRD1, MMP9, PDE6H, ACVR2B, SLC19A1, CHRNA3, PSMD8, DMPK, EPHA5, TNNI2, SMO, PLA2G7, SV2A, HNF4A, SIK3, F2R, MST1R, EGFL7, EPHB1, PTK6, CFTR, SSTR2, RARA, EPHA8, FNTA, CYP2D6, KCNQ5, GABBR2, EPHA6, GABRG3, PSMB1, PRKCQ, GRIN2C, PTGDR, SLCO2A1, PPP3CA, ALOX15, CHRM3, TPH1, ITGB3, PDE11A, PPARG, BTK, OPRL1, FGF1, ADH1C, PRKACA, COMT, SCN9A, DKK1, SCNN1B, SPP1, BRD2, SOST, RET, DNMT1, DAPK2, IGF1R, WEE2, CHRNG, CXCR2, MAP3K1, GRIK2, DHFR, DPYD, STK3, DAGLA, PTHLH, TGFB3, AKR1B10, MFGE8, PSMA5, CAMK2A, PPARA, IL15, PTGER2, WEE1, PSMD6, SLAMF7, TLR9, NRP1, PDCD1, RXRB, CD274, RAF1, DYRK1A, ADRB2, ACHE, PPIA, TERT, TUBB2B, OPRD1, ITK, TNKS2, FES, TSHR, AKR1B1, PPID, ROCK2, CHRNA6, CLK4, IL20, SERPINC1, KLK3, NPM1, MAP3K20, SCN11A, LTA, SLC18A2, BDKRB1, CD79B, PKN2, DCLK3, TACR3, DDC, CA12, TPBG, GRIK5, GPA33, TFRC, PARP3, CALCB, MYH7, DPP4, CD86, NPR1, TTK, HCRTR1, CDK8, BCL2L10, NPY4R, ROS1, F8, CACNA1G, P2RY12, ABAT, BIRC3, HTT, NR1H4, NOD2, TDP1, NPC1, STK35, BRDT, L3MBTL1, CYP2C19, SLK, GABRD, GHRHR, CYP19A1, PDK3, CYSLTR1, PCSK9, SIK2, S1PR1, GPR17, PSMB7, PTK2B, ANGPT2, DRD2, PSMA4, SLC29A1, MAP3K11, RPS6KA5, GPR35, PAK2, GRIN3A, ADH1A, PTGDS, BRAF, EPHB2, CHRNE, PRKD1, PIK3CD, MAP2K5, PDE8A, ADRA1A, SLC5A1, PMEL, RRM2, PDCD4, KCNQ2, GRIN2A, CSNK1D, IL17RA, IL10, MADCAM1, CCKBR, ULK2, SEM1, CD38, FOLH1, BMP2K, CD276, KCNMA1, AKT1, KCNK2, IRAK4, GUCY1B1, CYP21A2, TNNI3K, CHRM5, TUBB3, ADRA2B, ADRA1D, IL11RA, PSMA6, THRB, HIPK1, CRHR1, MYT1, RORB, STK24, KCNK10, RPS6KA2, SRPK3, BCR, MAP3K9, SELL, CXCR1, MAG, RPS6KB2, HTR1B, FGR, ITGB2, PDE4A, PPAT, ADRA2C, TEK, SIK1, BACE1, TNFRSF10A, CAMKK2, CD70, TIE1, ABCC1, PTGFR, NCOA4, MYL4, MYL7, HDAC9, PSMC5, EPHB4, MME, SLC5A4, FKBP1B, GABRG1, MAP4K5, SLC6A2, LY96, PMP22, ADORA3, SCN3A, SLC6A4, IL3RA, PTGER1, S1PR4, ACE2, SLC12A1, BMPR2, CPT1B, PRKDC, MTOR, STK17A, PLA2G2A, TUBB4A, CD80, CACNA1B, ABCC8, CYP11A1, NAE1, IL2RA, DRD3, GUCY1A1, IL13, FGB, CCL2, NTRK2, GRIN2D, DHCR24, HIPK2, KCNH2, PSMB10, CHRNA1, AXL, NCAM1, MYLK4, KIF5B, GABRA2, IKZF1, CD44, STK33, SOD1, MYH7B, PSMD2, CHRNA9, C5AR1, STK4, CACNA1F, GRIK4, PRKACG, NPY5R, HSP90AB1, PRKG1, KIR2DL1, TSPO, TNFRSF8, PSMD3, ATP1B1, SULT1A1, MAPK9, TNFRSF1A, ADH1B, ALDH2, CPT2, TUBA3C, PIP4K2B, FGFR1, PRKCZ, CALCRL, ADH6, ATP4A, DDR1, TNIK, PSEN1, PGR, ICAM1, PHKG1, IRAK1, MC5R, UMPS, RXRA, CCND3, PHKG2, CRBN, GPR39, CYP2J2, EIF4E, PKN1, ROCK1, CHEK2, CACNA1D, AOC1, VWF, ABCC9, TUBA3E, FGFR2, DAGLB, ALK, BIRC2, FNTB, TK1, CD4, CFD, IL1A, CYP51A1, CELA1, NR1H2, COL4A4, SMN2, RTN4, AFP, IDO1, SLC47A1, EEF2, HTR3D, EGLN2, TUBB6, CYP2C9, OXTR, MAP3K2, CHRNA2, TBXA2R, PDE4C, ARAF, CHKA, ALOX12, FZD5, RXRG, GABRB3, HDAC10, ESRRA, KDR, CHRNA4, CASP9, FAP, SRPK1, IL10RB, SLC6A1, BDKRB2, TLR3, CYP2A6, ITGA2, CYP24A1, HSD17B1, HIF1A, NR3C2, CHRNB1, TACSTD2, MUC1, DPEP1, ITGB6, LOXL2, HTR1F, SLC9A3, GPBAR1, NUAK1, MAPK14, KCNQ1, DAPK3, CA9

Column: mmc6.xlsx-Table_S6-Unnamed_6; mmc12.xlsx-Table_S12-MR_estimates_from_glomerular_cell-type-independent_druggable_actionable_targrts_on_CKD
Genes (5): KIF5B, MAP3K11, F12, SLC47A1, OPRL1

Column: mmc8.xlsx-Table_S8-Unnamed_1
Genes (124): SCN9A, SRD5A1, ATP1B1, NQO2, SLC29A1, HSD3B2, PRKG1, OPRL1, APP, KCNMA1, P4HTM, PPAT, PAH, GABRB3, MAP3K2, CBR1, AOC1, GRIA4, LIMK2, CHRNA5, GRIK2, PSMD13, SRD5A2, CHRNB4, CASP9, GABRP, ABHD6, PRKCB, HLA-DRB1, SLC5A4, NQO1, SDC1, NR1H3, MAP4K4, YES1, TNKS2, GPR39, ADH6, GPR17, PARP12, CYP21A2, DLK1, CACNA1C, MARK3, PDE4B, PIP5K1A, SSTR1, MMP1, HTR2B, RIOK3, ADH1A, PPIA, KIF5B, DPP4, CYP11A1, F12, PRKD3, GABRG3, PTAFR, SERPINA6, GSR, BCL2L10, MAP2K5, TNFRSF10A, GCGR, ITGAM, MINK1, BCHE, CALM1, PSMB9, ADH1B, EPHB1, EGFL7, MAPT, GSK3B, STEAP1, MAP3K9, CD27, MAP3K7, TUBA4A, DAPK2, CACNA1A, MC1R, NR1H2, ABCC1, TNK2, SHBG, CHRNE, NTSR1, NPM1, TMEM97, SLC47A1, GRIK4, FXYD2, CYP3A5, PIM1, LHCGR, MAP3K11, PSMC3, PRKCA, MAPK3, NAE1, UGCG, VKORC1, ADH4, ADORA1, CISD1, SCN11A, TNFSF12, ABHD12, TSG101, STK35, RIOK1, GHR, NR1I3, CDK7, HSD17B1, BRD3, ADRA2A, NGF, TOP2B, NCOR2, ALOX5AP, IL10RB
